Source: Rummagene, which extracts columns of genes from supplementary tables. Genes are given as human symbols even where the study used another organism, and not in the table's order.

Genes (1951): NICOL1, PPP2R5C, FBXO6, SPOCK2, PDE4B, LDHA, EGLN2, NFATC2, PPP1R15A, CCR7, RPS2, OST4, ZNF22, RPS4Y1, MOAP1, C19orf53, C19orf25, NARF, MIDN, HSPA9, SAR1A, LAPTM5, PPP4C, CKS2, PTGES3, HSBP1, RNASET2, SPAG7, IRF2BPL, TRAF1, PARP1, HIPK1, ZNF428, UBE2J1, MDH1, NHP2, ZDHHC12, ZFC3H1, NT5C3A, APMAP, RBM7, SIPA1L1, PNISR, RSRC2, POLR2L, STK10, ZNF276, CD300A, RNF166, PRF1, SCAF11, FYRD1, ABHD2, NAP1L4, SOD1, FAM107B, RAD21, PSMB1, PPP1CA, TTC38, CEBPB, HNRNPA1, ZNF207, ECHS1, GTF2B, AP2B1, FAM133B, STAT2, SLFN5, TKT, KPNB1, TMSB4X, MAT2B, IL18RAP, XBP1, ITGAM, NEDD8, MOB3A, AKIRIN1, ENO1, SMIM19, PDCD6, ZFP36L1, BTG1, S1PR4, SYNE1, HINT1, RPS27L, HLA-B, GMCL1, KDM2B, ENOSF1, KRT10, TIPRL, BBX, CYBC1, CDKN1A, HEXIM1, FTH1, PDIA6, UBL5, SET, RPL15, NCS1, CD2, BRI3, GNG5, SLC3A2, GZMH, UBE2V2, NDUFS2, NBL1, CTDSP1, RGS1, NDUFA11, HIGD2A, UQCR10, CD3D, ZAP70, TRAPPC1, GFI1, RAB5IF, SEC62, YWHAQ, CFL1, RACK1, NSMCE3, EPSTI1, TUSC2, ZNF292, JAGN1, RAB2A, LYRM2, IFI16, PITPNC1, FOSL2, IRF3, DNAJB9, HDAC1, DBF4, PRDX2, IAH1, SAR1B, CIB1, ABHD17A, PRDX6, SELPLG, TMF1, CARHSP1, RNPEPL1, IFITM2, FBXL15, DPY30, RALY, LSM10, DIAPH1, TUT4, ZNF224, SEC11C, ZNF688, FKBP11, EIF4E, KGD4, ARHGAP15, METRNL, IFIT2, CORO1A, AHI1, PTPRC, TMEM123, BACH2, REX1BD, SEPTIN1, DNTTIP2, NME3, MRFAP1, NDUFB10, RABAC1, MORC3, MT-CO2, GGA2, NFKBID, NIPBL, C12orf75, ZNF652, RAB8A, BAX, BTG2, DNAJC8, UBE2D2, GRAP2, COX6C, PNKD, PLP2, ARID5A, MAPRE1, DOK2, PRR7, RNF5, HNRNPH2, EFHD2, RNF167, ERH, RORA, BACC1, DRAP1, KPNA1, CD63, RHOH, COMMD3, NEMF, GLS, SRSF6, ALKBH7, DDX6, ZNF706, FUNDC2, PPP1R14B, PTGDS, FYB1, GGPS1, GBP3, SLC71A1, SETD2, ATP6V1G1, RTF1, RALBP1, CXCR3, HLA-E, BST2, NCOR1, ANKRD44, MAP3K2, IQGAP2, SLC75A1, LSM3, TGFBR3, GBP4, EVI2A, EGR2, RPSA, RFC1, DARS1, HMGN1, MRPL18, OAS3, MTHFD2, ZKSCAN1, SMDT1, POLR2J, NMI, SYTL2, YWHAH, TRIM22, SDCBP, MYLIP, WSB1, RER1, MEAF6, EIF2S3, UFC1, BRD7, SLC2A3, LAT2, COX8A, OARD1, BLOC1S1, RPL10, ANXA6, UBE2J2, RBPJ, BCL7B, PSIP1, C1orf162, MCTP2, RAB8B, ARRDC3, SLC15A4, TBC1D10C, GSTK1, SAMD9L, RASGRP2, VPS28, DEK, ASAP1, PSMA5, LYN, STX10, IER2, PAFAH1B1, ANAPC16, TAGLN2, ATP5PF, C11orf58, TXK, NUCKS1, TYROBP, TPM4, AKR1A1, ATP5MF, SEC14L1, H2AZ2, MAP2K1, PLEKHA2, PABPC4, HDDC2, ACTG1, DDIT4, RPL7A, EVI2B, GPBP1, IFI44L, THAP2, TSPAN32, PTPN18, CHCHD1, SLIRP, SERPINB9, GNL3, HSPD1, DNAJC3, ZFP36, AKAP9, BID, PAK2, CD69, AK2, PDIA3, ARHGAP45, TRABD, SMIM7, SNRPD1, ILK, H3-3B, CD52, MIEN1, DNAJB11, HMG20B, HNRNPL, NMT2, STARD3NL, TAF9, HIGD1A, SNRNP27, AIP, TNFRSF4, ISCA1, COA3, RPL32, AMD1, DDIT3, IFT25, TAPBP, CAST, ANKLE2, CHD1, CMTM6, DENR, MZT2B, RGS2, RPLP1, MLLT3, U2AF1, MCL1, ITPRIP, SELENOK, MFF, LAIR2, SRSF9, AOAH, NCK1, RBX1, CD74, CHST2, MYO1F, ECH1, MGST3, UBB, MITD1, PARP14, FOXP1, RNASEH2C, DNPEP, SDF2L1, SLC25A5, MRPL34, GLIPR1, NFE2L2, NUCB2, SQSTM1, KLRF1, MIB2, EEF2, VPS13C, SSH2, TMSB10, COX6A1, DR1, CSNK1A1, CHD6, SBDS, ST13, P4HB, TRIR, SSNA1, TRADD, CDK6, HSPA5, YWHAB, BBLN, MYO1G, GLRX, NFKBIA, ISG20L2, OSTC, LPXN, MKKS, MRPL51, PSME2, MAPRE2, CAPNS1, APOL2, SH2D2A, RASGRP1, PSMB2, CASP3, PHF20, PHIP, EPC1, MLX, PFN1, DYNLL1, MT1G, FAM177A1, SMCHD1, CCDC59, NAA50, PHF14, RBCK1, VMA22, TMED9, S1PR5, SNX3, ZNF600, IMP3, BLOC1S4, RPL26, CBX3, MRPL28, FAM50A, SKAP1, PYCARD, GOLGA4, TMX1, ICAM1, FTL, PRDX1, CDC42SE2, EVL, CUTA, CCDC107, USP16, DUT, GSPT1, NIBAN1, ZBTB1, OAZ1, PMAIP1, CEBPZOS, NSA2, EEF1D, NUTF2, ZNHIT1, TALDO1, EML4, SELENOH, SMIM12, DTX3L, SEPTIN7, TMC6, CD164, ATP1A1, MXD1, LRRFIP1, YWHAZ, NUDC, UBALD2, CCSER2, PDE7A, MRPS14, KCTD20, RPS19BP1, SAT1, TRMT112, TAP1, UCP2, RPL39, ERP29, GABARAPL1, RPS14, STX8, DDX60L, JAK1, MRPL52, COPE, PSME1, ARGLU1, SRP9, PDCD4, RPS8, METTL23, RNF139, SIPA1, BAG1, TANK, GABARAPL2, BIRC3, PNPLA8, EID1, ABI3, RPL11, HSD17B11, B2M, UGP2, COXFA4L3, TMBIM1, ZBTB35, IER5, SRI, C14orf119, PHF3, PPP1R18, CMC2, ERGIC1, CCDC88C, CALM2, MT-ATP6, SP110, RPS25, PGAM1, PLEKHB2, STK17B, POLR2K, SKI, PSMC2, CSK, CTSD, SELENOS, PSMB3, MRPL57, H3-3A, EIF3L, GTF2A2, OXLD1, TLE1, DSTN, EIF4EBP1, NFKB1, RSL1D1, CWF19L2, EIF4G2, CHMP2A, SUN2, S100A4, PRDX5, HES4, ANAPC11, SNRPE, APRT, SLC25A6, MANF, PIM2, INTS6, TGIF1, DDX39A, TIGIT, TSSC4, PFDN1, FAM53C, FDPS, ERAP2, ARPC4, SPON2, XRN1, YPEL3, SORL1, C16orf54, CDC37, OSTF1, CNP, CHMP5, ZNFX1, CHMP3, RAB27A, STAG3, EZR, COQ10B, TMEM126B, BNIP3L, F2R, CCND2, RFTN1, S100A9, DYNLRB1, NDUFC1, SPCS1, NINJ1, ZC3HAV1, MAP3K8, UAP1, LARP7, AKAP13, WARS1, CRIP1, FYTTD1, ARLN, RGS10, IL2RG, GLIPR2, SYNRG, PRKCB, CD3E, KLF10, ODF2L, IL7R, ETF1, KAT6A, RASGEF1B, CSNK1G2, DDX3X, GIMAP2, BUD31, MAP1LC3B, PTPN7, POLR2B, SLAMF7, ITGAE, DCTN3, WDR54, CCDC69, ANKRD12, LACTB, VTI1B, XRCC5, SAMD3, RHOA, CNDP2, GNPTAB, MT-ND3, MBP, N4BP2L1, CD83, ZRANB2, ST6GALNAC6, COMMD8, DGKZ, TMEM59, SH3BGRL3, AHNAK, UBE2E3, RGCC, FAM162A, ELOC, NUB1, IDI1, SASH3, APLP2, TPM3, FAM111A, PMEPA1, HLA-DPB1, ATP6V0E1, ARL4A, MDH2, BCAS2, IFI6, TTC1, CXCL2, VAV3, DENND3, REXO2, DNAJB1, METAP2, NDUFA13, TAF1D, PRKX, PTGER4, LDHB, CNPY2, PHF1, IFIT5, LAMTOR2, ZNF267, GTF2I, COX14, DGUOK, ARHGDIA, SYNGR2, IFNG, YPEL1, SETX, SARAF, PTK2B, N4BP2L2, CD99, RPS21, ARPC2, SNX6, FUS, PIM3, PCBP1, SEPTIN9, USP15, SEC61G, MESD, SLA2, ZFAND5, TMEM134, RRBP1, SSR1, CLEC2D, TXNIP, CYFIP2, ZNF331, PRP4K, TNRC6B, CLIC3, IL15RA, ATP5MC1, MYL12B, NDUFA2, MRPS33, ANP32B, STAT3, SMARCA5, BHLHE40, PRDX3, UBE2I, NDUFA3, CALCOCO1, CASP4, SKIL, IL2RB, ATP8A1, TYMP, NDUFB7, TNFRSF25, RAMP1, EMD, WIPF1, HSPA8, SRM, NAP1L1, LAMTOR1, CHMP4A, PLAC8, LMAN1, UPF2, HAX1, TSR3, CLIC1, TZMP1, PSMD8, SLC7A5, LSM5, CDK17, PDIA4, SNX10, BAZ1B, GTF2H5, PLAAT3, HAPLN3, TNFRSF1B, APOL3, TSEN54, CFAP97, TMEM50A, TSLIG1, IRF2BP2, DNAJC2, IQGAP1, GALNT11, TOMM22, FAM174C, TMEM140, PCMTD1, RSAD2, ZNF24, ATP5PD, IDS, TAOK3, MT-ND2, TNFSF10, GAPDH, POLD4, GSTO1, SEMA4D, RHBDF2, GSTP1, NDUFB1, STX11, NR3C1, GTF3C1, KLHDC4, MPG, CXCL1, FGFBP2, RPS6, STARD10, PSMA3, BTN3A1, RPL9, TERF1, HSPE1, TAGAP, POLR2E, PRDM1, SMIM15, PPP3CA, EXOC7, CEMIP2, CTSC, TMEM14B, RPS15A, SON, CDKN2D, LMNB1, FES, CARD16, POLR3GL, TMX4, VAMP5, MPLKIP, CD55, MAGED2, SOD2, RPL7, DHX36, EHD1, KDM6B, ARL2, PIK3R1, ZNF638, ARF4, TBX21, MICOS13, MRPL23, LCP1, JAK3, CD7, DYNLT1, EIF3J, VMP1, MRPS18C, PLEK, EXOSC1, NOL7, CBLB, FCGR3A, NOP10, REST, PFKFB3, ATOX1, PA2G4, RGS16, FUBP1, ZBTB16, AGO2, TRIM13, TCEA1, TMED2, ETS1, LY6E, MIDEAS, DNMT1, CD8A, TCEAL8, RPL13, LMNA, RPL12, MRPS21, CYBA, SMARCC2, MAT2A, S100A8, CCAR1, TRIM38, UBXN4, STAT4, GZMB, APOBEC3C, FBXO34, RPL13A, PIP4K2A, ARHGAP9, P2RY8, CD38, ABCF1, ELF1, LTB, GBP2, PPDPF, TES, IL4R, ADAM8, HSP90B1, NR4A3, MRPL20, SYAP1, ATF6B, RAB4A, CELF2, SEPHS2, EIF3K, PTPN22, TUBA4A, GZMM, MOB4, CHD3, SMIM26, HERPUD1, NAMPT, EIF2S2, BANP, EIF3G, WBP11, LYZ, BCL7C, DDX24, SERP1, SDHD, SLC30A7, LCP2, EHD4, COX5A, C1orf56, DAD1, COMMD6, CMPK2, REL, JMJD1C, ATP5ME, LYAR, CWC15, RBL2, KMT2A, ANXA11, TMCO1, IFI35, SCNM1, EIF1, HAGH, RAC2, PLEKHJ1, FASLG, JMJD6, TFDP1, ZBP1, PPIB, PXN, CLEC2B, SLC38A2, MTSS1, BTG3, GPX4, TLE4, RPL18, LIMD2, NAA38, GNG2, TNFRSF9, COX5B, COX7A2, IL1RN, CCM2, DDT, ZBTB38, USF2, TPP1, BTN3A2, MPHOSPH8, RPL29, ARPC3, PABPN1, MGAT4A, FEZ1, STOML2, TSTD1, SLFN12L, ATP5MC2, SIRAL2, LAMTOR5, HNRNPAB, MAP4, YPEL5, ALG13, NDUFAF3, COX7C, CLDND1, NMT1, STOM, SRSF4, CHCHD5, TPR, SERTAD1, POLR2G, ARF6, NDUFB2, ARF5, RRP7A, GLO1, RPS16, NDUFB3, DYNC1I2, PCGF5, GZMA, PSMB8, GPR183, CCL5, RNF19A, SELENOF, SREK1IP1, RANBP2, OCIAD1, TIMM8B, SF1, PDCD7, ELL2, AP2M1, TUT7, RAB21, CHMP4B, DUSP1, FAM3C, SYTL3, NDUFAF8, IFITM3, UBXN1, TIMM17B, PLEKHF1, NPC2, GLTP, MYL12A, RPA2, TAF12, POLR2J3, CXCR4, CCND3, NARS1, TNFAIP8, DUSP10, ATRX, DTHD1, IGFBP7, DBI, RPL7L1, MFNG, NMRK1, JUNB, EIF2AK2, TGOLN2, HNRNPA3, RPS24, MGAT1, CKLF, PEBP1, IRF4, FIS1, IRAG2, TMED10, RPS3, XAF1, DPF2, WAS, HMGN3, NFU1, IRF8, PNPT1, CDK2AP2, GIMAP4, PRMT1, TGFB1, LUZP1, SMIM11, SMAD7, PRKACB, CD96, EIF5A, KLHL24, MACF1, VASP, PSMA1, KDELR2, KIF2A, ODC1, RPL27A, ATRAID, TBCB, ENSA, YES1, MRPS18B, LAP3, TMEM243, TREX1, GCC2, PSMB6, ZC3H7A, PCNP, MLEC, RPS10, FGR, RAB10, CCL3, ATP5MJ, SAMSN1, ANP32A, PDCD5, PRR5L, CBX6, TPI1, EIF1AX, MRPS11, TOMM7, PTP4A1, PTMA, DCK, CHD9, ELAVL1, S100A11, TMEM258, GNAI3, CMC1, TBCA, DCAF7, NAA10, ID2, CDV3, PGLS, FCER1G, TMA7, NBN, JUN, SRP14, MVP, OSER1, ABLIM1, DMAC1, SEPTIN6, NDUFA1, COMMD7, ARRB2, SNAPIN, ASAH1, TMC8, STAT5A, COX7B, HAVCR2, CEP78, MRPL33, IL16, VAMP2, THOC2, SCP2, HOPX, ARHGAP25, FGD3, RPS9, CD37, ARID5B, NBPF15, PAXX, HNRNPDL, ATP5IF1, RBMX, BCAP31, GPCPD1, C12orf57, PDE3B, RPL37, POLR2A, UQCRB, FKBP8, EIF5, PHLDA1, ISG15, CCL4, MRPS34, TMEM219, ATP6V1E1, TTC39C, PCM1, PSMD4, NDUFB4, SOCS1, HP1BP3, DNAJC7, IFI27L2, ARHGEF3, TRAM1, RBM3, CD82, ANKH, RNF126, LAT, HERC5, IER3, SNX20, PYURF, UNC50, RPL6, DNAJB6, PSMB10, TRAPPC3, RBM39, HMGB1, GADD45GIP1, IFRD1, AZIN1, RASAL3, PARP9, BRWD1, SSBP1, CDC42, PABPC1, PDCD10, SUMO3, CST3, CGGBP1, FYN, TPST2, CYTH4, FXYD5, PATL2, RAP2C, HMGB2, PRSS23, ANKRD49, MEA1, CARD8, SFPQ, PDAP1, ZEB2, SUB1, GOLGA7, USP18, MDM4, PHYKPL, CCDC90B, XCL2, CALM1, MVD, PGK1, PTS, HNRNPA2B1, MRPS16, TBL1XR1, TACC1, MINDY2, TIPARP, ITGB2, NUDCD2, AUTS2, PPCS, BAZ1A, CIRBP, CREM, CD44, PSME3IP1, COXFA4, MYCBP2, CMIP, GPRIN3, ITGB1BP1, RALGAPA1, INSIG1, PPIA, ZBTB7A, SMAP2, PRKAR1A, RPAP2, STAG2, FLNA, TMEM256, MYADM, SHFL, HLA-DPA1, RPL3, LMO4, MRPS6, RPS19, TMIGD2, RANBP1, EMP3, TTC14, ANXA7, DIP2A, RIGI, TNFRSF1A, RASSF1, ABRACL, YARS1, GOLGB1, CTSS, RSRP1, APOBEC3G, RUNX3, ATP1B3, PHLDB2, LYSMD2, CTSW, NR4A2, PNN, PPP1R16B, STK17A, ZC3H12A, MRPL43, LBH, HSH2D, KLF2, PRKAR2A, TAX1BP1, MPST, CHST12, LSM6, PDE4D, HERC6, TNFAIP3, TSPYL2, RBIS, C1GALT1, PRR13, IFI44, RBM6, HM13, SLC35E1, TOP1, HIF1A, ITGB7, XPC, RBM38, KCNAB2, SYTL1, AIMP1, SRSF7, SNRPG, CDC42SE1, PSENEN, ZFP36L2, PPP1CB, BIN2, TMEM208, APOL6, CPNE1, C2orf68, GBP1, CYCS, MIF, FMNL1, UPP1, TRAF3IP3, GBP5, MT2A, ARHGAP30, ANXA1, RPL5, PTPN4, TRA2A, CAP1, CEP350, HECTD1, DDX27, SVIP, MZT2A, CD160, ENTPD1, AKNA, CD53, PDE4A, TCF7, CLK1, CALR, SSU72, CFLAR, MT-ND1, ETFA, MAP2K3, GLUD1, SH3KBP1, ARPC5L, COX7A2L, ADAR, SZRD1, GSDMD, RHOBTB3, LPCAT1, KLRD1, MRPL14, GNLY, NSRP1, OCIAD2, CTNNB1, ITM2B, ESYT2, ATP5F1D, MRPS5, BIRC2, NDUFS6, CD47, JUND, ACADVL, MPC2, GYPC, PLAAT4, TMEM230, TIMP1, SPN, ZNF394, PIN4, UTRN, GABARAP, EIF4B, NDUFA12, UBL3, SH3BGRL, G6PD, RNF181, YME1L1, STK4, SUPT4H1, EOMES, TFDP2, RASA3, SIAH2, CIAO2A, MTLN, MATK, GPR155, ZFR, SERPINB1, COPS3, NFKBIB, MTRFR, SEC61B, HNRNPC, BATF, POLR2H, LMAN2, ICAM3, RIPOR2, CAPZB, FOS, OSBPL8, HOXB2, POMP, TUBA1B, TMEM71, RSBN1L, SATB1, BCL2L11, CISD2, UXT, UBE2F, SLC16A3, UBE2L6, FNBP1, APBB1IP, HGSNAT, RAB29, CYTIP, SNF8, KLRB1, MX1, RHOC, CYRIB, KRAS, HCST, TLE5, PRXL2C, PIK3IP1, HLA-DRA, ARPC1B, B3GNT7, XCL1, RAD23A, SNRPB, UBE2S, MYOM2, IL10RA, PHF11, HBP1, ITGA1, SPCS2, CSGALNACT2, RBBP4, YIPF4, POLR1H, MCUB, ATP5MK, CTSB, SNX17, RPS4X, FLOT1, ARID4B, SERF2, VPS36, PRELID1, ARHGDIB, CACYBP, HNRNPH1, COX6B1, NFATC2IP, RTN4, UFM1, RSL24D1, MORF4L2, EPS15, GPR171, ALDOA, PNRC1, DHRS7, GUK1, SLC25A3, SIK1, SPPL2A, KLHDC3, PPM1K, CCNL1, MYDGF, ISG20, VKORC1, PTGDR, NFKB2, CREB1, SRGN, LCK, BPGM, VPS37B, SPATA13, LGALS1, GMFG, C1orf122, PPP1R10, SPTY2D1, ORMDL1, NRBF2, WTAP, CASP1, RAP2B, ACTB, CEBPD, AP2S1, DNAJA1, HELZ, RALA, TSPYL1, EIF5B, KLF6, TMEM179B, IL1B, N4BP1, THOC7, LEPROTL1, MTDH, S100A6, ANXA2, PRRC2C, RELB, WDR83OS, YIPF5, NUCLEOLIN, CCNH, RPS18, HIPK2, CDC26, ATM, OASL, BROX, RPL10A, CXCL5, IFIT1, CD2BP2, EPM2AIP1, FAAP20, ZC3H13, RCN2, CAPN2, NSD1, CXCL3, DUSP2, ADGRG1, PMF1, RAC1, NT5C, LBR, GON4L, COPA, TNIP2, COX16, TRIM56, DNPH1, STRAP, RAB9A, NHLRC3, ATP6V1F, ATP5MC3, ANKRD36, SIRT2, CNOT2, MRPL42, TUBA1A, DDX5, ARL4C, TNFRSF14, IL27RA, CSRNP1, IKZF1, LRP10, C6orf62, ADD3, MYH9, KRTCAP2, EPB41, TUBB, FURIN, TNFRSF18, MSL3, GTF3C6, C9orf78, ATP5F1E, CHMP1B, KMT2E, MT-ND4, SLA, SFT2D1, M6PR, TNIP1, GIMAP7, CHTOP, MRPL41, G3BP2, NDUFS8, CHURC1, RPL19, OAS2, CCDC85B, BCL2A1, COPZ1, IFNGR1, BCLAF1, MRPS12, PRR4, RPA3, CRELD2, KLF3, HLA-C, LSM7, FGFR1OP2, RNMT, EEF1A1, BIN1, GRK2, SUZ12, RBM17, CPD, SH3GLB1, MRPS10, SPCS3, COX17, ANXA5, HMGA1, ALOX5AP, BANF1, PPP1R2, GTF3A, PKN1, PLSCR1, RPS7, IVNS1ABP, NDUFA6, RHOF, PJA2, SKP1, NBPF10, IFITM1, ARAP2, UBE2L3, HNRNPUL1, EIF4A1, COPS6, MAFF, RPL4, CD58, TXN, S100A10, CCL2, PSAP, U2SURP, RAB22A, ERGIC2, HELZ2, GCH1, GNA13, EI24, COPS9, LITAF, CMTM3, DDX21, IRF2, POLR2I, BZW1, HLA-F, KRCC1, ISCU, SLFN13, EMC6, GIMAP5, DUSP4, CXCL8, RABGAP1L, MRPL36, ORAI2, SMC3, RNF138, TUBB4B, ACAP1, SRSF2, VSIR, RNF187, NUCB1, CCDC66, ARIH2, AKR1C3, STAT1, TMEM120B, NFKBIZ, EBP, PSMA4, RPS5, UQCRQ, IRF7, TSC22D4, NABP1, TXNDC9, TRIM44, PML, CREBZF, C1orf21, PIGX, SYNE2, B4GALT1, MKNK2, SAMHD1, RNF125, KLF13, PREX1, PRMT2, CNOT6L, CCPG1, IFIH1, PYHIN1, TENT5A, IRF9, DDX46, RPL36A, MAPK1IP1L, OGFR, TSPO, GPSM3, YBX1, METTL26, H1-10, ADAM10, GRK6, TMEM167A, RPL36AL, SAT2, ARL6IP5, PTGER2, ARRDC2, NDUFV2, HSP90AA1, PIK3AP1, DDX17, MARCKSL1, HLA-A, MAP1LC3A, MTIF3, RCSD1, THRAP3, RNF168, IL32, GADD45B, ERLEC1, DDX18, MAZ, SRSF5, PIM1, SLC50A1, ORAI1, UBE2Q2, NKG7, CBX7, MAPK1, H2AJ, TADA3, ERICH1, PSMD11, PSME4, FNTA, OTULIN, FBL, BUD23, PTPRCAP, NRDC, P2RX5, NDUFB5, HNRNPF, GGNBP2, CARD19, SSBP4, EEF1B2, KLRC1, EDF1, ARHGEF1, NFAT5, NCR3, POLR1F, CHCHD2, SF3B1, SENP6, HSP90AB1, SH2D1B, PCSK7, LAMTOR4, TRAPPC6A, PFDN4, TENT4B, BRD2, MT-CYB, FOXN3, PPA1, CXXC5, COA4, GPATCH2L, IRF1, CYTH1, LSP1, DECR1, RAB11FIP1, TLN1, OAS1, AAK1, IFIT3, VIM, JOSD1, TAF7, NXT1, PSMB9, SNRPD2, TNFSF14, MXD4, ELOB, VPS4B, EIF3F, BRK1, CMSS1, PKM, GPR65, AURKAIP1, FAM43A, ERO1B, DNAJC19, NLRC5, SPSB3, PARK7, SRPK2, RNF213, LPIN2, AKAP5, JPT1, CALM3, MT-ND5, SP140, ATP2B1, HNRNPA0, GIMAP1, NDUFA8, RESF1, SELL, PFDN2, COX4I1, SELENOW, NDUFV1, ROMO1, TM9SF3, RNF7, AGTRAP, KTN1, RAP1A, TSC22D3, SUMO2, LGALS3, GNAI2, FKBP2, HIKESHI, ITGA4, LYST, DOCK8, CSTB, FOSB, PET100, PRNP, ITGAL, LUC7L3, TM2D1, CD48, CSNK1D, PTPRE, CYSTM1, ARL6IP4, ZBTB20, TENT5C, ZNF75A, LSM2, NUDT22, CYLD, ORMDL2, CLIP1, SP100, GIMAP6, ZMAT2, MT1X, IL2RA, JTB, SIGIRR, PHPT1, EIF4A2, MX2, SAMD9, KRT86, SRSF3, RPS3A, CST7, BPTF, GRIPAP1, VAMP8, GNB2, PGRMC2, RAP1B, MICOS10, MT-CO3
Column: 41467_2022_30893_MOESM8_ESM.xlsx-NK-Gene_symbol
Caption: MAST in each of the major cell types and their subcell types (Supplementary Data **5**)  Supplementary Data 5

Paper: PMC9174272 (part 9 of 10)
